Paper: PMC9719465
Source: Rummagene, which extracts columns of genes from supplementary tables. Genes are given as human symbols even where the study used another organism, and not in the table's order.

Column: 41598_2022_Article_24732.nxml--Genes
Caption: The mean depth of coverage in targeted gene sequencing ranged from **2**  Comparison of the frequency of common recurrent mutations with TCGA datasetKRASTP53SMAD4CDKN2AGNASRNF43ARID1ATGFBR2ATMDNMT3A
Genes (10): ATM TP53 ARID1A CDKN2A TGFBR2 SMAD4 DNMT3A KRAS GNAS RNF43

Column: 41598_2022_24732_MOESM1_ESM.xlsx-S1_SNUBH_panel_genelist-Table_S1_List_of_genes_included_in_the_SNUBH_panel
Caption: subsequent patients were profiled on SNUBH ver. 2.0, which targeted 544 genes (Supplementary Table **S1**)  Supplementary Information
Genes (88): NTRK1 RAF1 ALK MAP2K1 CEBPA WT1 PDGFRA JAK2 ESR1 EZH2 BRCA2 ERBB3 MLH1 FANCF NPM1 CDKN2A AXL PIK3CA NRAS SMAD4 FANCC PTPN11 CDH1 FGFR4 FBXW7 SRC RUNX1 JAK1 CDK4 ETV5 JAK3 STK11 ERBB4 KIT PPARG ETV4 ERG MAP2K2 FANCA KRAS AR PTEN ERBB2 NTRK2 MAP2K4 TP53 NOTCH1 RET CCND1 MYCN ETV1 AKT1 MTOR KDR DDR2 FOXL2 AKT3 GNAS IDH1 NTRK3 TERT HRAS FANCG ATM SMO CSF1R MPL RB1 HNF1A EGFR BRAF IDH2 VHL FGFR3 ROS1 GNAQ FGFR2 SMARCB1 MET CDK6 ABL1 APC MYC FLT3 FGFR1 PIK3R1 BRCA1 GNA11

Column: 41598_2022_24732_MOESM1_ESM.xlsx-S1_SNUBH_panel_genelist-Unnamed_1
Caption: subsequent patients were profiled on SNUBH ver. 2.0, which targeted 544 genes (Supplementary Table **S1**)  Supplementary Information
Genes (100): BRD2 ABL2 CDKN1B ARAF CBL BTK CHD4 BRAF BRIP1 CREBBP CD274 BRCA1 CCND3 ARFRP1 AXIN1 CDK12 ALK CDH1 CRKL BAP1 AMER1 BCL6 BCL2L11 CSF3R CTCF CSF1R CD79A CCND2 CDK4 BCOR AGO2 CENPA CHEK2 CEBPA CDC73 ATRX AURKB ATR BTG1 ADGRA1 ARID5B B2M AURKA AKT2 CALR CHEK1 ANKRD11 AR CDK8 AKT1 ARID1A BARD1 BCL10 AURKC CIC APC ACVR1B BABAM1 CDKN2C CDC42 AKT3 BIRC3 BCL2 ARID2 ACVR1 BCL2L2 ALOX12B CASP8 CDK6 ARID1B CDKN1A CRLF2 ATM CD79B BRD4 BCORL1 AXIN2 CBFB CHD2 ABL1 CDKN2A BMPR1A BLM BRD3 CARD11 BCR BRCA2 AXL AHNAK2 CARM1 ASXL1 CSDE1 BBC3 CDKN2B BCL2L1 CD276 ASXL2 CTLA4 CCNE1 CCND1

Column: 41598_2022_24732_MOESM1_ESM.xlsx-S1_SNUBH_panel_genelist-Unnamed_2
Caption: subsequent patients were profiled on SNUBH ver. 2.0, which targeted 544 genes (Supplementary Table **S1**)  Supplementary Information
Genes (100): FH FGF23 ETV6 FLT4 FYN FLCN FOXA1 DDR2 EPCAM FGF10 FANCE FLT3 E2F3 CTNNB1 GNAQ EIF1AX FRS2 ERBB2 FANCC FGFR1 CTNNA1 CYLD ETV5 DICER1 EWSR1 DNMT3B FLT1 GATA4 ERCC3 ERCC4 EPHB1 FANCL FGF19 CYSLTR2 GATA6 GATA3 FGF4 DCUN1D1 ERG EGFR FANCF GATA1 FBXW7 ESR1 DAXX FANCG FGFR4 ABRAXAS1 GABRA6 DNAJB1 EPHA7 DNMT3A ERBB3 DNMT1 FGF14 EZH2 FAS FUBP1 EPHA3 GATA2 FGFR2 FOXO1 ELF3 ERF FGF3 ERRFI1 DIS3 CCNQ CXCR4 FGF6 EIF4E EPAS1 FANCA EP300 DDR1 CUL3 FANCD2 EZH1 ERCC2 ERCC5 TENT5C GNA13 DUSP4 DOT1L FOXP1 FGFR3 GID4 ERBB4 GLI1 ETV4 EPHA5 EGFL7 FAT1 GNA11 ETV1 EED EMSY EIF4A2 FOXL2 DROSHA

Column: 41598_2022_24732_MOESM1_ESM.xlsx-S1_SNUBH_panel_genelist-Unnamed_3
Caption: subsequent patients were profiled on SNUBH ver. 2.0, which targeted 544 genes (Supplementary Table **S1**)  Supplementary Information
Genes (97): KDM5C KMT2D IL10 MAPK8 MAP2K2 KDR MAP3K4 MAGI2 KLHL6 INPPL1 LRP1B KLF4 H2BC5 H3C7 LMO1 KNSTRN HOXB13 GRM3 HNF1A H3C13 KDM6A MCL1 INSR INHBA IGF2 H3C11 INPP4B H3C10 IRS1 MAP2K4 H3C4 H3-3B IKZF1 MDM4 H3C12 HSD3B1 IRF2 INPP4A IDH2 H1-2 KMT2A ICOSLG LATS2 HGF KEL MAP3K14 GREM1 HSP90AA1 H3C1 KMT5A H3C8 LYN KIT MAP3K1 IFNGR1 IRS2 IKBKE MAX MALT1 H3C3 MDC1 KRAS HRAS KEAP1 IGF1R JAK1 GPS2 GSK3B HLA-B JUN H3C6 KDM5A JAK3 GRIN2A JAK2 MAP2K1 LZTR1 ID3 MAPK3 IRF4 KMT2C GNAS HDAC9 INHA LATS1 IL7R MAP3K13 IDH1 MED12 MDM2 MAPKAP1 KMT2B H3C2 MAPK1 H3-3A H3C15 H3-5

Column: 41598_2022_24732_MOESM1_ESM.xlsx-S1_SNUBH_panel_genelist-Unnamed_4
Caption: subsequent patients were profiled on SNUBH ver. 2.0, which targeted 544 genes (Supplementary Table **S1**)  Supplementary Information
Genes (99): MYCN PALB2 PPARG MYB PDK1 NUTM1 PDCD1LG2 NSD1 POLE MSI1 NFE2L2 MRE11 PMAIP1 PBRM1 MTOR NTRK2 PRKCI POLD1 PRKD1 NEGR1 NOTCH2 MUTYH PIK3CA NF1 PIK3R1 PIK3CB MSI2 PDCD1 PREX2 MSH6 PAK5 PNRC1 PDGFRA PIM1 PIK3C2G NBN MEF2B NKX3-1 PPM1D MYC MST1 NF2 MGA PPP4R2 NFKBIA MYOD1 PAK3 NUF2 PMS1 PAX5 PDGFB PRDM14 PAX8 NKX2-1 PAK6 NTRK3 MITF PAK1 NRAS PRKAR1A PRSS8 MEN1 PARP1 PHOX2B PIK3CD PIK3R3 NUP93 PRDM1 PGR PLK2 MSH3 NOTCH3 PMS2 PPP2R1A MET NOTCH1 MYD88 PIK3CG PDGFRB PRKN PIK3C3 NCOA3 NOTCH4 MLH1 MYCL PIK3R2 PRSS1 MST1R PTCH1 PRKDC PPP6C NTRK1 NTHL1 MSH2 NPM1 PLCG2 MPL PDPK1 PIK3C2B

Column: 41598_2022_24732_MOESM1_ESM.xlsx-S1_SNUBH_panel_genelist-Unnamed_5
Caption: subsequent patients were profiled on SNUBH ver. 2.0, which targeted 544 genes (Supplementary Table **S1**)  Supplementary Information
Genes (100): SMAD4 SPRED1 PTEN RPS6KB2 STAT4 SF3B1 SMAD2 SRSF2 RAD54L RAD51B SNCAIP STAT5B SESN2 SUZ12 TAF1 SLIT2 RAD50 SOS1 RAC1 RAD52 RUNX1T1 SDHD SESN1 RTEL1 RAF1 SDHB RECQL4 ROS1 RASA1 TBX3 PTPRD SRC RBM10 RHEB STAT5A RB1 STK11 RHOA RPS6KA4 RXRA SMO PTPRS RSPO2 SETD2 SOX10 RAD51C SOCS1 SPEN SH2D1A STAT3 STAG2 QKI RAD51D SUFU RSPO1 RPTOR RARA SMARCA4 RRAS SPTA1 SMAD3 SPOP RNF43 WHR1 SH2B3 SHOC2 RAD51 COP1 SDHAF2 RAD21 TAP2 RAC2 RRAS2 RANBP2 RET RYBP REL SMARCB1 PTPRT PTPN11 SOX9 SOX17 RECQL SOX2 SMYD3 RIT1 SDHC SLX4 STK40 RAB35 TAP1 PTP4A1 SESN3 RUNX1 RRAGC SYK SDHA SHQ1 SMARCD1 RICTOR

Column: 41598_2022_24732_MOESM1_ESM.xlsx-S1_SNUBH_panel_genelist-Unnamed_6
Caption: subsequent patients were profiled on SNUBH ver. 2.0, which targeted 544 genes (Supplementary Table **S1**)  Supplementary Information
Genes (44): TSC1 TOP2A XPO1 VEGFA TMEM127 TRAF7 ZFHX3 ELOC SDCBP TSHR TET2 TRAF2 VHL NSD3 TSC2 TOP1 TP53BP1 ZBTB2 ZRSR2 VTCN1 UPF1 NSD2 ZNF217 TMPRSS2 ZNRF3 TP53 TNFRSF14 TCF3 TNFAIP3 YES1 TET1 U2AF1 TCF7L2 TEK TERT TGFBR1 XIAP XRCC2 TGFBR2 ZNF703 WWTR1 YAP1 TP63 CCN6

Column: 41598_2022_24732_MOESM1_ESM.xlsx-S2_Actionable_genelist-Table_S2_List_of_genes_for_potentailly_actionable_mutations
Caption: subsequent patients were profiled on SNUBH ver. 2.0, which targeted 544 genes (Supplementary Table **S1**)  Supplementary Information
Genes (55): MUTYH EMSY AKT2 CHEK1 MET POLD1 STAG2 POLE STK11 KIT ALK FANCC FBXW7 ROS1 BARD1 GNAS BRAF CCNE1 CCND2 FRS2 PIK3CG GNA11 CDK6 TSC1 RNF43 PIK3CA CCND3 PALB2 BRIP1 BRCA2 BAP1 FANCA ERBB2 TSC2 CHEK2 AKT3 SMARCA4 FGFR4 CTNNB1 NTRK1 PIK3R2 PDGFRA AKT1 NTRK3 FGFR1 GNAQ ATM CCND1 TOP2A PIK3CB RAD50 BRCA1 ARID1A RET CDK4

Column: 41598_2022_24732_MOESM1_ESM.xlsx-S3A_SNVINDELs-Supplementary_Table_3_A_Comparison_of_mutation_frequency_according_to_clinical_characteristics_SNV_INDELs
Caption: subsequent patients were profiled on SNUBH ver. 2.0, which targeted 544 genes (Supplementary Table **S1**)  Supplementary Information
Genes (347): SESN3 NUF2 CUL3 POLD1 EGFR PRKN CCN6 NOTCH3 BCOR ERBB4 TMPRSS2 MRE11 MSH2 FGF6 MYB GLI1 MDC1 PBRM1 H3C2 CBL PAK3 DNMT3A CD276 GATA2 RAB35 ATRX PIK3R2 MAP3K1 IDH2 NF2 RTEL1 SHQ1 TCF3 MAPK8 RECQL TGFBR1 IL7R PIK3CD BRD4 AHNAK2 PRDM1 HGF COP1 BCORL1 APC PIK3CB SPRED1 PGR BRAF ARAF SH2B3 KMT2C CHD4 RNF43 SMARCA4 MGA NKX2-1 PRSS8 LZTR1 PDGFRA FANCL RAD51D ROS1 CIC DAXX KEAP1 BRD2 NTRK1 DDR2 TERT TCF7L2 BRIP1 ZFHX3 WWTR1 TMEM127 H1-2 ETV6 FGF14 CCND2 PTPRS KRAS CYSLTR2 EPHB1 AMER1 PDGFRB ERCC2 HRAS SESN1 PPM1D NSD2 CSDE1 HLA-A KDR GATA1 FGF10 CCNQ JAK3 H3-4 NCOR1 EPHA7 KMT2B FGFR4 PRKD1 MTOR ABL2 DICER1 RYBP PMS2 FOXP1 IRS2 MALT1 SYK IL10 ERCC5 INPP4B FGFR2 DNMT3B NEGR1 KMT5A KMT2A INSR CDK12 H3C3 BCL2L11 ETV4 VEGFA CTNNB1 DIS3 SOX17 FLT4 STAT5B FLT1 SPOP TET1 ERCC3 DROSHA CD274 ERBB3 STAG2 TEK WT1 TSC1 MAP3K13 FANCE ASXL1 JAK2 GRIN2A TSC2 RASA1 DNMT1 CBFB KNSTRN VTCN1 MAPK3 DDR1 SDHB IGF1R ARID1B BRCA1 ERCC4 TP63 ERBB2 PTPRD PIK3CA ICOSLG E2F3 MAGI2 RICTOR KIT ERG SOX10 NCOA3 GNAS LYN SMAD4 NTHL1 PAK5 RPS6KA4 FANCC TP53BP1 ATM CDK4 EZH1 GATA3 KDM6A AR AKT2 FGFR1 BLM LATS2 NUP93 RAD51 BARD1 ARID2 MAP2K4 STK11 MST1 RPS6KB2 CDH1 HLA-B PAK1 LATS1 PPARG MED12 IFNGR1 ABL1 CHD2 MAP3K4 GID4 ERRFI1 SDHA ZNF217 MPL AXL LRP1B RUNX1 NF1 ANKRD11 JAK1 PRSS1 ELF3 SOX9 NSD3 PIK3CG CREBBP IRS1 KLF4 MEN1 ESR1 BRCA2 FLCN PIK3R3 RPTOR PPP4R2 INPP4A PIK3C2G MUTYH SDHC MST1R NOTCH4 REL MSH3 CCNE1 ARID5B RANBP2 SPEN ERF TNFAIP3 ACVR1 POLE MET STAT5A MSH6 EPAS1 SUZ12 RB1 AKT3 INPPL1 SPTA1 CCND1 CSF1R PLCG2 TAF1 PMS1 KDM5C XPO1 HOXB13 CHEK2 PIK3C2B FOXL2 EP300 BRD3 MAP2K1 EPCAM TSHR PREX2 HSD3B1 NPM1 CDKN1B GABRA6 SMAD3 RAD50 SMYD3 BCR PTCH1 FANCG MAPKAP1 FLT3 TAP1 FANCD2 KMT2D SLIT2 SUFU BIRC3 CTCF U2AF1 RUNX1T1 RET ASXL2 FANCA EPHA5 CDKN2A MLH1 NSD1 FAT1 NTRK3 PALB2 KAT6A SESN2 EMSY NFE2L2 RAD54L FGF3 SETD2 MAPK1 ALK NBN ATR TAP2 SMARCD1 FBXO11 NOTCH1 EPHA3 TRAF7 PTPRT DNAJB1 TGFBR2 RECQL4 BBC3 KDM5A H3C1 PAK6 TP53 KEL SLX4 TOP2A STK40 NOTCH2 RBM10 SF3B1 HDAC9 PRKDC SMO CASP8 YAP1 BCL2L2 ARID1A

Column: 41598_2022_24732_MOESM1_ESM.xlsx-S3B_CNV-Supplementary_Table_3_B_Comparison_of_mutation_frequency_according_to_clinical_characteristics_CNV
Caption: subsequent patients were profiled on SNUBH ver. 2.0, which targeted 544 genes (Supplementary Table **S1**)  Supplementary Information
Genes (61): KDM5A NOTCH3 JAK3 RAD52 HLA-A CDKN1B CRKL EWSR1 YES1 RAD51D DNAJB1 CARM1 ERBB2 RECQL BABAM1 DOT1L STK11 H3C15 PIK3C2G CALR CDK12 ARID2 KRAS PRSS8 FGF23 CCND2 FANCA FRS2 MAPK1 MCL1 MAPK3 MDM2 UPF1 PIK3R2 GNA11 INSR MAP2K2 MEF2B RPS6KB2 H3-5 CHD4 PTPRS AKT2 TCF3 CDK6 H3C13 TRAF7 MYC LZTR1 GATA6 BRD4 RAD21 KEAP1 RECQL4 ETV6 SMARCA4 DNMT1 EGFR TSC2 TEK FGF6
